Source: Rummagene, which extracts columns of genes from supplementary tables. Genes are given as human symbols even where the study used another organism, and not in the table's order.

Genes (54): ARNT2 BATF CAMTA1 CAMTA2 E2F4 E2F6 ELK3 ERG ETV5 FOXF1 FOXK2 GLI2 HIVEP2 HLX HMGB3 HOPX HOXB5 ID3 IRF4 JUNB KLF7 LYL1 MAX MECP2 MEF2A MEF2D MSC MYB MYBL2 NFE2 NFE2L1 NR2F2 OSR2 PEG3 PPARG PRRX1 RERE SALL2 SMAD3 SREBF2 TEAD4 TFDP1 TFEC THRA TSC22D1 USF2 VDR YBX3 ZBTB11 ZBTB20 ZNF101 ZNF174 ZNF510 ZNF780A
Column: pone.0082457.s007.xlsx-GSE3960_-_Network_1-row_names
Caption: (GSE3960) (Figure 2). We have found eight master regulators (MRs) common to both networks (**Table S1**)  Overview of all Master Regulators found in our study and detailed composition of MAX, TFEC and ZNF101 regulons. (XLSX)  Click here for additional data file

Genes (36): ARNT2 BATF CAMTA1 CAMTA2 E2F4 ERG ETV5 FOXF1 FOXK2 GLI2 HIVEP2 HLX ID3 IRF4 KLF7 MAX MECP2 MEF2D MSC MYB NFE2 NFE2L1 PEG3 PPARG PRRX1 SALL2 SMAD3 SREBF2 TFDP1 TFEC THRA TSC22D1 VDR ZBTB20 ZNF101 ZNF510
Column: pone.0082457.s007.xlsx-GSE3960_-_Network_1-NORMALIZATIONS_INTERSECTION

Genes (182): ARID4B ARID5A ATF2 ATF7 BAZ2B BCL6B CAMTA1 CAMTA2 CDIP1 CEBPA CEBPB CEBPG CERS6 CREB3L2 DNAJC2 E2F3 EAF2 EBF2 EGR3 ELF1 ELF4 ELK3 ELK4 ERF ERG ESRRA ETS1 ETV3 FLI1 FOSL2 FOXJ2 FOXK2 FOXM1 FOXN3 FOXS1 GABPA GLI3 GTF2I HES1 HEYL HIC1 HIVEP3 HLX HMGA2 HMGB2 HSF1 ID3 IKZF1 IKZF3 IKZF5 IRF8 IRX3 ISL1 JUN JUNB KAT7 KLF12 KLF13 KLF3 KLF4 KLF6 LHX6 LIN28B LITAF MAFG MAX MBD1 MEOX2 MGA MNT MNX1 MSC MXD1 MXD4 MYSM1 NCOR1 NCOR2 NFAT5 NFATC2 NFATC3 NFE2 NFE2L1 NFE2L2 NR2F2 PAX5 PBX1 PKNOX1 POU6F1 PPARG PRDM1 PRRX1 RELB RERE RFX5 RFX7 RUNX1 RUNX3 RXRA RXRB SIX5 SMAD4 SMAD5 SMARCC1 SNAI2 SOX17 SOX18 SOX7 SP1 SP110 SP140 SPI1 STAT1 STAT2 STAT3 STAT5B TADA2A TAL1 TCF21 TCF7 TCF7L2 TEAD1 TEAD2 TERF2 TFAM TFEC TGIF2 THAP6 THRA TRERF1 TULP4 YBX3 ZBTB11 ZBTB18 ZBTB25 ZBTB26 ZBTB38 ZBTB4 ZBTB40 ZBTB43 ZBTB46 ZBTB7C ZEB1 ZFAT ZFP14 ZKSCAN8 ZNF10 ZNF101 ZNF142 ZNF146 ZNF24 ZNF256 ZNF257 ZNF263 ZNF267 ZNF268 ZNF317 ZNF367 ZNF397 ZNF419 ZNF423 ZNF440 ZNF442 ZNF483 ZNF492 ZNF507 ZNF513 ZNF548 ZNF551 ZNF560 ZNF561 ZNF571 ZNF606 ZNF614 ZNF621 ZNF629 ZNF655 ZNF675 ZNF682 ZNF746 ZNF768 ZNF777 ZNF79
Column: pone.0082457.s007.xlsx-GSE16476_-_Network_2-row_names

Genes (116): ARID5A ATF2 BAZ2B BCL6B CEBPB CEBPG CREB3L2 DNAJC2 E2F3 EAF2 EBF2 ELF1 ELF4 ELK4 ERF ERG ESRRA ETS1 ETV3 FLI1 FOSL2 FOXJ2 FOXM1 FOXN3 FOXS1 GABPA GLI3 GTF2I HEYL HIC1 HIVEP3 HLX HMGB2 ID3 IKZF1 IKZF3 IRX3 ISL1 JUNB KAT7 KLF12 KLF13 KLF4 KLF6 LHX6 LIN28B LITAF MAFG MAX MBD1 MNT MXD1 NCOR2 NFATC2 NFE2 NR2F2 PBX1 PKNOX1 POU6F1 RELB RERE RFX7 RUNX1 RUNX3 RXRB SMAD4 SMAD5 SMARCC1 SNAI2 SOX17 SOX18 SOX7 SP1 SP140 SPI1 STAT1 STAT2 TCF21 TEAD1 TERF2 TFEC TGIF2 THAP6 THRA TULP4 ZBTB18 ZBTB25 ZBTB26 ZBTB38 ZBTB4 ZBTB40 ZBTB43 ZBTB46 ZEB1 ZFP14 ZKSCAN8 ZNF101 ZNF142 ZNF146 ZNF256 ZNF257 ZNF267 ZNF367 ZNF419 ZNF442 ZNF483 ZNF492 ZNF507 ZNF551 ZNF560 ZNF561 ZNF606 ZNF629 ZNF655 ZNF746 ZNF79
Column: pone.0082457.s007.xlsx-GSE16476_-_Network_2-NORMALIZATIONS_INTERSECTION

Genes (145): AFF3 AHR ARID3A ARID5A ATF2 ATOH8 BCL6B BHLHE40 BMAL2 CARHSP1 CREB1 CREBL2 CREM CSDE1 CUX1 DMTF1 E2F7 E2F8 EBF3 ELF4 ERG ETS1 ETS2 ETV6 FLI1 FOS FOXC1 FOXF1 FOXF2 FOXM1 FOXO1 FOXP1 GATA6 GATAD2B GTF2I HIF1A HIVEP2 HLF HLX HMGB3 HOXB7 HOXD4 HOXD8 ID1 ID2 ID3 IRF8 IRF9 JUNB KLF16 KLF2 KLF3 KLF4 KLF6 LHX6 MECOM MECP2 MEOX1 MXD1 NFE2L2 NFE2L3 NFIA NFYC NR1H3 NR2F1 NR4A1 NR4A3 OSR1 PATZ1 PBRM1 PBX1 PIAS2 POU2F1 PPARG PRRX1 RCOR3 RELA RERE RFX3 RFX6 SMAD5 SMAD6 SOX18 SOX5 SP1 SP100 STAT1 STAT3 TAL1 TBX2 TCF4 TEAD1 TEF TFCP2 TFE3 TOX2 TSC22D3 TWIST1 TWIST2 VEZF1 ZBTB20 ZBTB21 ZBTB4 ZBTB45 ZBTB47 ZFHX3 ZFHX4 ZFP42 ZFPM2 ZHX1 ZHX3 ZNF146 ZNF200 ZNF230 ZNF263 ZNF264 ZNF267 ZNF275 ZNF276 ZNF281 ZNF282 ZNF283 ZNF285 ZNF333 ZNF334 ZNF345 ZNF367 ZNF418 ZNF423 ZNF451 ZNF510 ZNF512 ZNF516 ZNF524 ZNF532 ZNF552 ZNF585A ZNF621 ZNF641 ZNF655 ZNF711 ZNF740 ZNF770 ZNF827 ZSCAN18
Column: pone.0082457.s007.xlsx-GSE10780_-_Control_Network-Regulon; pone.0082457.s007.xlsx-GSE10780_-_Control_Network-Normalizations_Union; pone.0082457.s007.xlsx-Regulons-Control_Network

Genes (8): ERG HLX ID3 MAX NFE2 TFEC THRA ZNF101
Column: pone.0082457.s007.xlsx-Regulons-Nets_1_2_Intersection

Genes (52): ASCL1 CAMTA2 CTCF E2F1 E2F2 E2F3 E2F6 E2F7 E2F8 FOXM1 GTF3A HEY2 HMGB2 HMGB3 LIN28B MYB MYBL1 MYBL2 NFE2 NSD2 PLAGL2 SMARCC1 SMARCE1 SOX11 SOX13 SSRP1 TBX2 TCF3 TERF2 TFAM TFAP2A TFDP1 THRA TP53 ZBED4 ZBTB16 ZBTB4 ZIM2 ZNF107 ZNF22 ZNF257 ZNF367 ZNF443 ZNF473 ZNF492 ZNF519 ZNF530 ZNF551 ZNF606 ZNF681 ZNF682 ZNF85
Column: pone.0082457.s007.xlsx-Regulons-metaPCNA_Networks

Genes (51): ATF2 ATP5F1A ATXN7L3B BLTP2 CALM1 CD2BP2 CRKL CSNK1D CYB5B E2F4 EFNA3 EXD2 FNTB GLUD1 GM2A GNA13 GOLGA3 HNRNPU KLHDC3 LARP1 MAX MFAP3 MFHAS1 MPZL1 NRAS NRP2 NUDT21 OSBP PIAS4 PITPNB PRKCI PSEN1 PTBP3 R3HCC1L RAB35 RBBP4 RELA RFXAP ROBO1 RPS6KA2 SNN TFDP1 TGFBR1 TNIP1 TRIB1 TUBGCP4 UBE2D1 UGCG YWHAZ ZBTB18 ZBTB33
Column: pone.0082457.s007.xlsx-Regulons-Regulons_-_Network_1

Genes (147): ACP5 ADAMDEC1 AIF1 AIP APOBEC3G APOC1 APOE ARHGDIB B2M BAP1 BCL2A1 BST1 C2 C3AR1 CAPG CASP1 CASP4 CBLN1 CCL3 CCL4 CCL8 CCR5 CCRL2 CD14 CD38 CD44 CD48 CD52 CD53 CD86 CGREF1 CHI3L1 CLEC2B COLQ CPVL CSF1R CSF2RB CSTA CTSC CTSH CTSS CXCL11 CYBA CYBB DEPDC5 DNASE2 DPYD EVI2A EVI2B FASN FCER1G FCGR1A FCGR3B FCN1 FGL2 FGR FLI1 FPR3 FTL FUCA1 GAS2 GBP1 GM2A GNG5 GPNMB GPR183 GPR65 GRIN1 GRIP2 HCK HCLS1 HLA-DMA HLA-DMB HLA-DRA HLA-G HNMT ICAM1 IFI30 IGSF6 IL10RA IL18 ITGAX ITGB2 KYNU LAIR1 LAMP2 LAPTM5 LCP2 LGALS9 LILRB3 LILRB4 LIPA LPXN LRP3 LST1 LY75 LY86 LY96 MERTK MICB MKNK1 MNDA MYO1F NCF2 NCF4 NCKAP1L NKG7 NMI NPC2 NR1H3 OLR1 PEX5 PLA2G7 PLEK PLSCR1 PSMB9 PTPN22 RASSF8 RGS1 RNASE6 RPH3A RPS6KA1 SAT1 SCAI SERPINA1 SLC30A1 SLC38A6 SLC7A5 SLC7A7 SLCO2B1 SMPDL3A SNAP23 SRGN SYK TFEC THEMIS2 TLR1 TLR2 TMSB4X TNFAIP3 TNFAIP8 TRPM1 TYMP TYROBP VAMP8 VILL ZNF267
Column: pone.0082457.s007.xlsx-Regulons-Unnamed_7

Genes (95): ABLIM3 APP ARHGEF9 ARPP19 ATP6V0B ATP6V1B2 BTBD8 C1orf216 CALM2 CAMTA2 CCSER2 CD19 CD3G CD79A CD79B CDC42 CHD5 CHI3L2 CLSTN1 CPE CR2 CXCL13 CYB5R1 DNM3 DYNLT3 EFCAB11 ENO2 EPB41L3 ETV2 FCER2 FCMR GABARAPL1 GABBR1 GET1 GJC1 GLS GSTM3 GZMM HRH1 IGSF1 INPP1 IRF4 KIF13B KIF3C KIFAP3 LHFPL2 LIPE ME1 MS4A1 NCALD NCKAP1 NCR1 NDEL1 NDRG4 NEBL NFE2L3 NUP210 ODC1 ONECUT2 P2RX5 PAK4 PJA2 PLK1 PLPPR4 POU2AF1 PRKACB PRUNE2 RAD54L RBM38 RCAN1 REEP1 RNASEH2A RNF103 RNF11 SCG2 SELENOF SERINC1 SERINC3 SLC1A4 SLC22A4 SNAP25 STX12 SULT4A1 SYNM TCL1A TMEM131L TNFSF11 TRAT1 TRMT1 TUBB2A VAMP2 WDR47 XRCC2 ZNF101 ZNF365
Column: pone.0082457.s007.xlsx-Regulons-Unnamed_8

Genes (82): ADPGK APH1A ARF1 ARF6 ARFIP1 ARPC5 ATP6AP2 CALM1 CANX CAPRIN1 CD200 CDK9 CHMP4B CLN8 CNOT8 DAZAP2 EXOC5 FBXW11 FCF1 FHL1 FUT8 G3BP2 GDAP1 GUCY1B1 JAG1 KAT5 KCTD5 KLF7 KRTCAP2 LSM14B M6PR MAT2A MAX OAZ1 OAZ2 OCRL OGT ORMDL3 PATZ1 PEG10 PEX5 PGRMC1 PIP5K1A PPP4R3A PRP4K PTPRA RAB3GAP1 RAB5A RAB8B RAD52 RBM48 RC3H2 RCAN1 RNF114 RNF41 RPRD1A SCARB2 SEC23A SEC61A1 SRSF5 STAT2 SYPL1 TAF9B TBC1D9 TENT5D TMED2 TMEM230 TMX1 TNKS2 TOX4 TRAM1 TSC22D3 TTPAL UBE2A UBE2N UFM1 YTHDF3 YWHAZ ZFYVE21 ZNF343 ZNF655 ZNF688
Column: pone.0082457.s007.xlsx-Regulons-Regulons_-_Network_2

Genes (162): ADAMDEC1 ADTRP AIF1 AIM2 ALPK1 AOAH APOL3 ARHGAP25 ARPC1B ATP8B4 BTK C1QA C1orf162 C1orf54 C3AR1 CALHM6 CAPG CARD16 CASP1 CASP4 CCL4 CCR1 CCRL2 CD1D CD274 CD300LF CD38 CD53 CD80 CD84 CD86 CHI3L1 CLEC12A CLEC4A CLEC4E CLEC7A CLIC2 CMKLR1 COXFA4L3 CSF2RA CSF2RB CSTA CTSS CXCL11 CYBB DNAJC5B DNASE2 DRAM1 EVI2A FBXO6 FCER1G FERMT3 FGFR2 FGL2 FPR3 FTL FUCA1 FYB1 GAB3 GNGT2 GPNMB GPR160 GPR65 GPR84 HACD4 HAVCR2 HCK HLA-DMA HLA-DMB HLA-DQB1 HOPX IFI30 IFI35 IFIH1 IGSF6 IL10 IL10RA IL18 IL18BP IRF8 IRF9 ITGAM ITGAX LAIR1 LAT2 LCP2 LGALS3 LILRB1 LILRB4 LST1 LY86 LY96 MARCHF1 MCOLN2 MCTP1 MFSD1 MGAT4A MICB MILR1 MITF MNDA MPEG1 MR1 MS4A6A MYO1F NABP1 NCF2 NCF4 NCKAP1L NLRC4 NOD2 NPC2 NPL NR1H3 PILRA PLA2G7 PLBD1 PLEK PLSCR1 PSAP PTAFR RAB42 RARRES1 RASSF4 RGL1 RGS18 RNASE6 S100A9 SAMD9L SAMSN1 SAT1 SEMA4A SIGLEC10 SIGLEC7 SLAMF7 SLAMF8 SLC15A3 SLC1A3 SLC38A6 SLC7A7 SLC9A9 SQOR STX11 SYK TASL TFEC THEMIS2 TLR1 TLR2 TLR4 TLR5 TLR7 TLR8 TM6SF1 TMEM273 TNFRSF9 TNFSF13 TNFSF13B TNFSF15 TYROBP VAMP8 XAF1
Column: pone.0082457.s007.xlsx-Regulons-Unnamed_11

Genes (39): ARHGAP45 BANK1 BTLA CARD8 CD19 CD247 CHI3L2 CRLF3 CRTAM DUSP2 FCRL1 GIT2 GPR18 ICAM3 IRAG2 ISG20 MPP7 MSL3 MYL12A NOSIP OXNAD1 PRKCQ PTPRCAP RPL13A RPS24 SH2D1A SP140 STAP1 STK17A STK17B STK26 STK4 SYTL1 TC2N THEMIS TNFAIP8 TRAT1 TXK ZNF101
Column: pone.0082457.s007.xlsx-Regulons-Unnamed_12

Paper: PMC3857773
